Paper: PMC12000094
Source: Rummagene, which extracts columns of genes from supplementary tables. Genes are given as human symbols even where the study used another organism, and not in the table's order.

Column: Data_Sheet_1.docx-0-Cleavage_sites
Genes (11): F5, ATP5PF, F3, F12, F2, F8, F9, F11, MAMLD1, F10, F7
